Paper: PMC12205586
Gene lists read by software from the paper's tables and supplementary files (Rummagene). Names were converted to human gene symbols, whatever the organism studied; row order is not kept.

Column: mmc8.xlsx-Sheet1-Unnamed_5
Genes (185): ABCC1, ACTR8, AFG2A, AK2, ANKS1A, APBB1IP, ARFGEF2, ARHGEF6, ARID1A, ASL, ASTN2, ATP2B1, ATP7A, BARD1, BAZ1B, BCL6, BIRC6, BNIP2, CASC3, CCND2, CCNY, CD2AP, CDC25C, CDK11A, CEBPZ, CEP43, CHD4, CLIP1, CLK3, CORO7, DAB2IP, DDX20, DDX21, DDX41, DDX54, DNAJC5, DOT1L, EIF2AK2, ELL, EML4, ERCC4, ERCC5, ERCC6L, EXOC1, EXOSC9, FHOD1, FKBPL, FLNA, FMNL1, FOXK1, FOXO1, G3BP1, G6PD, GAPVD1, GGA2, GNG12, GOLGA4, GORASP2, GRK1, GRK5, H1-1, HEXIM1, HNRNPK, HSP90AB1, HSPB1, HSPD1, HTT, IGF2R, INPP5D, IRF3, JUN, KCTD12, KLC1, KPNA4, LCP2, LIG3, LMO7, LRRFIP2, LRRK2, MACO1, MAK16, MAP4K1, MCM3AP, MCM6, MDC1, MED14, MFAP1, MIDEAS, MINK1, MKI67, MPHOSPH10, MRE11, MRGBP, MYEF2, MYH10, NASP, NBN, NCBP1, NCOR1, NDRG3, NELFB, NFATC1, NIPBL, NKRF, NSFL1C, NUP188, NUP214, NUP98, OSBP, PAK2, PDCD11, PDCL, PDLIM2, PGAM1, PGK1, PGRMC2, PIKFYVE, PKM, PLEKHM1, PPAN, PPFIA1, PRKCB, PRPF3, PRPF40A, PSEN1, PTK2B, PTPRC, RABEP1, RAF1, RALGAPA2, RALY, RANBP2, RBM14, RBMX, RIC1, RIPK2, RPL13, RPL18A, RPLP0, RRAGC, RRAS2, RRM2, RSL1D1, RUNX3, SAP30, SART3, SEC31A, SIN3A, SKAP2, SLC16A7, SLC17A5, SLC24A1, SLC2A13, SLC4A7, SMN1, SNRNP200, SNTB2, SQSTM1, SRPK2, STAT3, STIM1, STMN1, STMN2, STRN3, TAF15, TARS1, TJP2, TK1, TMCC3, TOP2B, TOPORS, TOX4, TRPV2, UBA1, UBE2J1, UCK2, USP14, USP8, UTS2R, VAMP4, VASP, VDAC2, ZFR, ZMYM4, ZNF217

Column: mmc8.xlsx-Sheet1-Unnamed_7
Genes (293): ABL1, ABL2, ACTR2, ACVR1, ACVR1B, ACVR1C, AKT1, AKT2, AKT3, ALK, AMHR2, ARAF, ATM, ATR, AURKB, AURKC, AXL, BCKDK, BLK, BMPR1A, BMPR1B, BMPR2, BMX, BRAF, BRSK1, BRSK2, BTK, CAMKV, CASK, CDK10, CDK11A, CDK12, CDK14, CDK15, CDK16, CDK17, CDK18, CDK2, CDK20, CDK3, CDK4, CDK5, CDK6, CDK7, CDK8, CDK9, CDKL1, CDKL2, CDKL3, CDKL4, CDKL5, CHEK1, CHEK2, CILK1, CLK1, CLK2, CLK3, CLK4, CSF1R, CSK, CSNK1A1, CSNK1G2, DAPK1, DAPK2, DAPK3, DCLK1, DCLK2, DCLK3, DYRK1A, DYRK1B, DYRK2, DYRK3, DYRK4, EGFR, EIF2AK1, EIF2AK2, EIF2AK3, EIF2AK4, FER, FES, FGFR1, FGFR2, FGFR3, FGFR4, FGR, FLT1, FLT3, FLT4, FRK, FYN, GCK, GRK1, GRK2, GRK3, GRK4, GRK5, GRK6, GSK3A, GSK3B, HCK, HIPK1, HIPK2, HIPK3, HIPK4, HUNK, IGF1R, ILK, INSR, INSRR, IRAK1, IRAK2, IRAK3, IRAK4, ITK, JAK1, JAK2, JAK3, KDR, KIT, KSR1, KSR2, LATS1, LATS2, LCK, LTK, LYN, MAK, MAP2K1, MAP2K2, MAP2K3, MAP2K4, MAP2K5, MAP2K6, MAP2K7, MAP3K1, MAP3K10, MAP3K11, MAP3K13, MAP3K2, MAP3K20, MAP3K21, MAP3K3, MAP3K4, MAP3K5, MAP3K6, MAP3K7, MAP3K8, MAP3K9, MAP4K1, MAP4K4, MAP4K5, MAPK10, MAPK8, MAPK9, MAPKAPK2, MAPKAPK3, MAPKAPK5, MARK1, MARK2, MARK3, MARK4, MAST1, MAST2, MAST3, MASTL, MELK, MERTK, MET, MINK1, MKNK1, MKNK2, MOK, MST1, MST1R, MTOR, MYLK, MYLK2, MYLK3, MYLK4, MYO3A, MYO3B, NEK1, NEK10, NEK11, NEK2, NEK3, NEK4, NEK6, NEK7, NEK8, NEK9, NIM1K, NLK, NRK, NTRK1, NTRK3, OSR1, PAK1, PAK2, PAK3, PAK4, PAK5, PAK6, PASK, PDK1, PDK2, PIM1, PIM2, PIM3, PKD1, PKD2, PKN1, PKN2, PKN3, PLK1, PLK2, PLK3, PLK4, PNCK, PRKAA1, PRKAA2, PRKACG, PRKDC, PRKG1, PRKG2, PRKX, PSKH1, PSKH2, PTK2, PTK2B, PTK6, RAF1, RET, ROCK1, ROCK2, RPS6KA1, RPS6KA3, RPS6KA4, RPS6KA5, RPS6KA6, RPS6KB2, RPS6KC1, RPS6KL1, SGK1, SGK2, SGK3, SIK2, SIK3, SLK, SMG1, SNRK, SPEG, SRC, SRM, SRPK1, SRPK2, SRPK3, STK10, STK11, STK17A, STK17B, STK24, STK25, STK26, STK3, STK32A, STK32B, STK32C, STK33, STK38L, STK40, SYK, TBK1, TEC, TEK, TIE1, TNIK, TRRAP, TSSK1B, TSSK2, TSSK3, TSSK4, TSSK6, TTBK1, TTBK2, TTN, TXK, TYK2, TYRO3, VRK1, VRK2, VRK3, ZAP70
